Paper: PMC5679303
Source: Rummagene, which extracts columns of genes from supplementary tables. Genes are given as human symbols even where the study used another organism, and not in the table's order.

Column: v1.xml-Table_I-Gene_Symbol
Genes (68): ACTA1, ACTC1, APC2, CDH1, CDH2, CDH23, CDH6, CDHR1, CELSR1, CTBP1, CTBP2, DVL1, EDN1, FAT1, FAT2, FAT4, FRZB, FZD2, FZD4, FZD7, FZD8, GNA14, GNG4, HDAC3, HLTF, KREMEN1, LRP2, LRP5, MYCL, MYCN, NKD2, PCDH10, PCDH19, PCDH7, PCDH8, PCDHAC1, PCDHB14, PCDHB16, PCDHB4, PCDHB7, PCDHGA1, PCDHGA11, PCDHGA8, PCDHGB4, PCDHGB6, PCDHGB7, PCDHGC3, PCDHGC4, PPP2R5D, PPP3CA, PRKCG, PYGO1, SFRP4, SMARCA2, TBXT, TCF7L2, TLE1, WNT1, WNT10B, WNT11, WNT16, WNT3, WNT4, WNT5A, WNT5B, WNT7B, WNT9A, WNT9B

Column: v1.xml-Table_II-Symbol
Genes (35): BDNF, BMP2, BMP4, BMP6, BMP8A, BMP8B, FGFR1, FZD2, FZD5, FZD7, FZD8, GNAS, INHBA, MRAS, NODAL, NTF4, NTRK1, NTRK3, PDGFB, PDGFRA, S1PR5, SALL4, TCF7L1, UTF1, WNT10A, WNT10B, WNT11, WNT2B, WNT3, WNT4, WNT5A, WNT5B, WNT6, WNT7B, WNT9B
